Paper: PMC12627942
Source: Rummagene, which extracts columns of genes from supplementary tables. Genes are given as human symbols even where the study used another organism, and not in the table's order.

Column: ddaf151.nxml-Table_2-Unnamed_4
Genes (13): RREB1 UBE2Q2 SLC16A9 ADH1B SLC22A11 MLXIPL GCKR OVOL1 DAP3 CD160 ABCG2 SLC17A1 SLC2A9

Column: ddaf151.nxml-Table_3-SNPposition
Genes (16): DAP3 SLC17A1 OVOL1 GCKR SLC22A11 MLXIPL R3HDM2 NRG4 SLC2A9 WWP2 ADH1B ABCG2 SLC16A9 CD160 RREB1 SFMBT1

Column: supplementary_table_4_ddaf151.xlsx-eqtl5-gene
Genes (55): TRMT112 UBE2Q2 NRG4 TRIM38 BTN3A2 BCL7B SLC17A2 SNUPN ZNF518B SLC5A6 PDZK1 ABCG2 SPP1 MEN1 GCKR RIPOR2 HFE MEPE ANKRD35 WDR1 CAD OVOL1 BABAM2 MAP3K11 SLC17A1 HSD17B11 SLC2A9 ATRAID CCDC6 SNX17 PPM1G MLXIPL BTN2A2 SLC30A3 H1-2 PKD2 KRTCAP3 PPM1K H2BC4 SPATA31H1 FNDC4 SLC17A4 HERC6 NUDT17 VPS37D SIPA1 SLC16A9 NRBP1 BUD23 GPN1 TMEM266 H2BC1 IFT172 SLC17A3 NRXN2

Column: supplementary_table_4_ddaf151.xlsx-eqtl5-symbol
Genes (54): PPM1G SLC17A4 TRIM38 PKD2 OVOL1 RIPOR2 SNX17 H1-2 BABAM2 SLC17A2 SLC5A6 VPS37D SPP1 BTN2A2 GCKR ZNF518B KRTCAP3 ABCG2 SLC2A9 H2BC1 HSD17B11 TMEM266 SLC16A9 GPN1 CCDC6 CAD ATRAID SIPA1 BTN3A2 HERC6 SLC17A3 BUD23 MEN1 ANKRD35 HFE MEPE SLC17A1 NUDT17 IFT172 SNUPN FNDC4 UBE2Q2 SPATA31H1 PDZK1 PPM1K MLXIPL NRG4 WDR1 TRMT112 NRXN2 NRBP1 SLC30A3 MAP3K11 BCL7B

Column: supplementary_table_5_ddaf151.xlsx-TWAS-ID
Genes (80): EEF1AKMT2 PSAP DNAJC9 FAM149B1 UBTD1 P4HA1 AKR1C3 RPS24 FAM171A1 SIRT1 NUTM2D PLEKHA1 OPTN FAM241B JAKMIP3 MICU1 SHLD2 SPOCK2 FAM53B NSMCE4A CDH23 CPEB3 CYP2E1 ASCC1 CCDC7 SEC61A2 USP54 MXI1 MTG1 STAM PDLIM1 ECHDC3 BTAF1 MARVELD1 VSIR JCAD FAS BCCIP REEP3 VDAC2 ASAH2B STK32C AGAP9 TNKS2 SFTPD WAC SLC35G1 ANXA7 HERC4 ADO NPM3 LRMDA NRBF2 POFUT4 ITIH5 CASP7 SLC16A9 LDB3 ECD CCDC6 AKR1C2 MPP7 PLCE1 ATE1 PAPSS2 MORN4 DPYSL4 CFAP70 ZNF438 NUDT13 BLOC1S2 MRPS16 DIP2C BICC1 TRDMT1 PTER RSU1 MYOZ1 AKR1E2 MARCHF5

Column: supplementary_files_ddaf151.docx-0-Nearest_Gene
Genes (45): TFDP2 CPS1 ARL15 ENSA MIP STC1 ADH1B AAK1 A1CF TLK1 NOTCH2 MLXIPL BCL7A PDZK1 SLC17A1 DCDC1 NDUFAF6 MAP4 GLUD1 HNF4G ARID5B KDF1 RAI14 UNCX SLC22A11 ABCG2 ZNF276 SLC16A9 INSR B4GALT1 SNX17 IGF1R HLF LRP2 PRKAG2 RREB1 ARID3B PIGU HDLBP PXT1 R3HDM2 SH2B3 NRG4 CASP9 DDX1

Column: supplementary_files_ddaf151.docx-1-Nearest_Gene
Genes (17): RREB1 SNX17 RNF115 STC1 HORMAD1 NRG4 SLC2A9 IGF1R SLC17A1 SLC22A11 A1CF PRKAG2 SLC16A9 R3HDM2 ABCG2 ABRAXAS2 UNCX

Column: supplementary_files_ddaf151.docx-2-Nearest_Gene
Genes (28): HLF UNCX SH2B3 RNF123 MIP STC1 PDZK1 TBL2 R3HDM2 SLC17A1 IGF1R TMEM171 NRG4 ABCG2 CPS1 AAK1 HNF1A SNX17 A1CF HNF4G GBA3 ZNF276 DDX1 RREB1 ARL15 SLC22A11 INSR SLC16A9
